Paper: PMC8579195
Source: Rummagene, which extracts columns of genes from supplementary tables. Genes are given as human symbols even where the study used another organism, and not in the table's order.

Column: JCB_202103156_TableS1.xlsx-A-Unnamed_6
Caption: spectral counts and 21 proteins by label-free quantification (LFQ) intensity (Fig. 1 D and **Table S1**)  includes the source data for Fig. 1 D with protein names, intensity, and P values used for the plot in Fig. 1 D  Click here for additional data file
Genes (374): YWHAZ, SRSF8, NOLC1, CHERP, PEX19, RPL8, ARHGDIB, PRPF40A, HNRNPD, MUL1, VPS35, GSTP1, RPL19, RPS20, CAPN1, BRD4, RP2, CLASRP, FUS, SF3B2, ZCCHC10, RBM39, RBM25, EIF5B, C1orf35, THRAP3, NOP14, RPL34, SNRNP27, RPS6, EPB41L2, NCBP3, RPL29, FTSJ3, RBMX2, RPL18, HSPD1, SRRM1, GSE1, GNAI2, RPS9, ELMOD2, HIRIP3, LDHA, LBR, MYH9, GPBP1, LUC7L, RSRC1, CYB5R1, HMGA1, TKT, RPS19, PRDX1, RPSA, LRRC59, HSPA4, YBX1, GPALPP1, RPL36, SON, RCC2, YBX3, RAN, DNAJA1, NFXL1, DEK, MAZ, CCT4, SCAF11, CPSF7, RPL27A, HSPA8, EEF1G, RPL3, BCLAF1, WDR70, ATP5F1A, HDGFL2, RPL35, RPS7, SUB1, U2AF2, CHD4, RNPS1, RBM12B, CDCA7, TXN, AP3D1, TMA16, PPIA, HTATSF1, EAF2, SREK1, NUCLEOLIN, NKAPD1, SRSF1, SRSF10, NCAPD2, XRCC6, ZC3H18, CWC22, CBX5, HNRNPU, PRPF38A, ENO1, BCLAF3, MIF, SFSWAP, SMARCA4, DROSHA, CCNL1, PPIG, RBM23, XRCC5, TECR, SPEN, SLTM, CTR9, RPS13, MLLT1, DDX23, KRI1, GPATCH8, GOPC, EEF2, STMN1, RBM26, SRRM2, CACYBP, YWHAQ, RPS3A, SRSF11, ARGLU1, RPL31, CWC25, RTF1, SUPT16H, RBM8A, RPS4X, EEF1D, NT5C3A, H4C1, TRA2B, SNIP1, PNISR, MCM2, C4orf50, COMMD8, JMJD6, RPS3, RPL23A, CCT2, SRSF4, AEBP2, RPLP2, EIF3A, ACTB, ANP32A, RNF111, CD28, RPS24, MED4, CBX2, MFAP1, RAB11A, RSRC2, MAP4K4, RPS23, SRSF5, RHOT1, DCD, DDX50, RIC8A, RAB7A, PAF1, CTCF, NAF1, PTPRC, CHD1, CDC42, SRSF7, HNRNPA2B1, ZRANB2, RPL24, RBM15B, DNAJC7, PNN, RPL12, YWHAE, EBNA1BP2, RPS8, ALDOA, GOLGA4, LCP1, RPL28, FBRS, CTPS1, UBTF, RPL7A, NKTR, CCT3, SRRT, PTCD3, RBM15, PCBP2, CCNL2, RPL35A, PA2G4, SART1, TBCA, HNRNPK, TPT1, SRSF3, SETD1A, NRAP, PC, TPI1, SCAF4, RPL7, H1-5, PTPN1, TOP1, SNRNP200, RBBP6, RERE, GPATCH2, RPL32, PRPF38B, GAPDH, VIM, PPIL4, PPHLN1, INTS3, SURF2, CFAP97, RPL11, HMGB3, SSRP1, ABCD3, C12orf43, SNRPD1, MCM3, VAPA, KPNA2, ANP32B, PCBP1, ZCCHC17, DDX5, EAF1, ATP1A1, GNL1, FAM133B, AKAP17A, RPL21, CFL1, CACTIN, VTI1B, SETD1B, UBE2R2, PGK1, SUPT6H, FIP1L1, PCF11, PGD, MPP1, VCP, RPL27, RNF13, MYO1G, MYBPC2, TOMM22, RPS25, RPS11, RPL4, AP3B1, MLLT3, CHD9, PHRF1, RPS14, RPS2, U2SURP, H1-2, DDX46, RBM27, GDI2, NUDC, TRA2A, RPL23, RPL10A, RPL14, SRSF2, PKM, RPL6, MSN, PTGES3, NPM1, SERBP1, RPL18A, DHX8, NKAP, MTDH, FABP5, ZNF638, CHD8, SAFB2, CCT5, SCAF1, SPTBN1, SAFB, ZC3H13, CIRSR, CCT8, ATP5F1B, YWHAB, HNRNPM, SNRNP70, OCIAD1, RP9, WASF2, LMNB2, RPL15, RPL13, CORO1A, GPATCH1, HSP90AB1, CANX, ARL6IP4, BOP1, ARHGDIA, RPS12, PRP4K, THOC2, LMNB1, MTA2, HMGB2, BRD3, LDHB, TCOF1, CHAF1A, MYH10, SLU7, SEC63, SRSF6, FBXL19, LUC7L3, GPBP1L1, LIG1, BRD2, GNG5, RPS18, PCCA, PEX3, TMPO, U2AF1, TOPORS, STIP1, NAP1L1, ZC3H4, RPL5, TMX1, HSP90AA1, PLEKHF2, SUPT5H, FNBP1, CPSF6, RPL22, KLF13, LCK, MBLAC2, ACIN1, GTF2F1, KAT7, EAPP

Column: JCB_202103156_TableS1.xlsx-B-Unnamed_2
Genes (33): ALG11, OCIAD1, NEDD9, ADH5, HK2, MTFR2, PEX19, CAPN1, RHOT1, CANX, ELMOD2, FDFT1, ZNF16, NT5C3A, FAF2, TBCA, ZC3HAV1, NFXL1, GLOD4, MFN2, CYB5B, TMSB4X, DUSP12, OAS2, LRRIQ3, CYB5R1, TOMM22, ABCD3, DNAJC7, SRP72, PEX3, MBLAC2, HK1
